Paper: PMC11801659
Gene lists read by software from the paper's tables and supplementary files (Rummagene). Names were converted to human gene symbols, whatever the organism studied; row order is not kept.

Column: Cytojournal-21-71-s001.pdf-2-Table_S3_Potential_tran
Genes (14): ETS2 FOXD1 HES2 IRF4 MEF2C PRDM16 SALL2 ZNF215 ZNF229 ZNF311 ZNF341 ZNF584 ZNF628 ZNF774

Column: Cytojournal-21-71-s001.pdf-2-cription_factors_in_three_modules
Genes (15): ARNT2 DLX3 E2F8 EBF1 GLI2 HMGB3 IRX2 MAF MAFG SOX17 ZBTB16 ZIC2 ZIC5 ZNF547 ZNF596

Column: Cytojournal-21-71-s001.pdf-2-Unnamed_0
Genes (18): AIRE CAMTA1 HIC2 HLF HNF4G HSF2 NR4A2 TBX10 TCF15 VAX2 YEATS4 ZBTB11 ZNF284 ZNF354C ZNF646 ZNF649 ZNF750 ZSCAN12
